Paper: PMC5052222
Source: Rummagene, which extracts columns of genes from supplementary tables. Genes are given as human symbols even where the study used another organism, and not in the table's order.

Column: 13205_2016_516_MOESM1_ESM.docx-1-Unnamed_0
Caption: Supplementary material 1 (DOCX 15 kb)
Genes (8): ATP5PF, F10, F2, F3, F5, F7, F8, F9
